Source: Rummagene, which extracts columns of genes from supplementary tables. Genes are given as human symbols even where the study used another organism, and not in the table's order.

Genes (18): CYP19A1 HSD17B4 CYP11A1 HSD3B2 SRD5A1 CYP1B1 CYP2C9 HSD3B1 STS AKR1C4 UGT1A8 HSD17B2 CYP21A2 SULT1E1 HSD17B1 UGT2B7 COMT CYP3A4
Column: bcr2859-S3.XLSX-Sheet1-Unnamed_2
Caption: an uncorrected P value of less than 0.01. Of these, the associations for SNPs rs1104577**3**  Additional file 3Supplementary Table S2. An excel document of Supplementary Table S2  Click here for file

Paper: PMC3219200
